Paper: PMC9556563
Gene lists read by software from the paper's tables and supplementary files (Rummagene). Names were converted to human gene symbols, whatever the organism studied; row order is not kept.

Column: 41467_2022_33729_MOESM3_ESM.xlsx-MODELLED_COMPLEXES-Specific_symmetry
Genes (14): ACKR2, MAB21L3, TBXT, C3, DIO3, FUT1, C6, DIO2, C7, C2, C5, SUPT20H, C12orf57, C9
